Paper: PMC9644627
Source: Rummagene, which extracts columns of genes from supplementary tables. Genes are given as human symbols even where the study used another organism, and not in the table's order.

Column: 40164_2022_346_MOESM1_ESM.docx-2-Target_gene
Caption: qPCR and ChamQ Universal SYBR qPCR Master Mix, respectively. We normalized quantification values using **1**  Additional file 1: Fig. S1. Low expression of pseudogene PEBP1P2 is linked to the advanced stage of ccRCC. a-d The RNA level of PEBP1P2 was analyzed according to different group in the ccRCC dataset TCGA database. The data are presented as the mean ± SD, *P< 0.05, **P< 0.01, ***P< 0.001. Fig. S2. Low expression of pseudogene PEBP1P2 shows no effect on the progression of papillary RCC and chromophobe RCC. a-c Kaplan–Meier curve was conducted to estimate overall survival (a), disease specific survival (b) and progress free interval (c) in papillary RCC dataset of TCGA database. d-f Kaplan–Meier curve was conducted to estimate overall survival (d), disease specific survival (e) and progress free interval (f) in chromophobe RCC dataset of TCGA database. Fig. S3. The RNA level of PEBP1P2 after transfection with indicated lentivirus or ASOs. a The RNA level of PEBP1P2 after transfection with indicated shRNAs. b The RNA level of PEBP1P2 after transfection with indicated overexpressing vector. c The RNA level of PEBP1P2 after transfection with indicated lentivirus or ASOs. d The RNA level of PEBP1P2 after transfection with indicated lentivirus. The data are presented as the mean ± SD, ***P< 0.001. Fig. S4. PEBP1P2 reduces cell migration and invasion. a-c Migration and invasion assays were conducted with transfected cells using Transwell inserts. Fig. S5. Low expression of PEBP1P2 participates the formation of high migratory capacity. a Ten rounds of Transwell selection were conducted to screened out the 786-O cell with high migratory capacity (786-OHiMi) and low migratory capacity (786-OLoMi), and migration and invasion assays were conducted to confirm the construction of these two cell lines. b The RNA level of PEBP1P2 after ten rounds of Transwell selection was detected by real-time PCR. c Migration and invasion assays were conducted with transfected cells using Transwell inserts. The data are presented as the mean ± SD, ***P< 0.001. Fig. S6. The mRNA levels of 21 transcription factors were analyzed. The mRNA level of 21 transcription factors which could bind to the promoter region of PEBP1P2 were analyzed according to the all samples and the paired samples in the ccRCC dataset TCGA database. The data are presented as the mean ± SD, *P< 0.05, **P< 0.01, ***P< 0.001, n.s. = no significance. Fig. S7. The expression of PEBP1P2 is inhibited by STAT4. a The mRNA level of indicated genes after transfection with indicated shRNAs was detected by real-time PCR respectively. b The RNA level of PEBP1P2 after transfection with indicated shRNAs was detected by real-time PCR. c The mRNA level of indicated genes after transfection with indicated shRNAs was detected by real-time PCR respectively. d The protein levels of STAT4 and FOXP3 were determined by western blot after overexpression of STAT4 and FOXP3. e, f The correlation between STAT4 and PEBP1P2 was an [...]
Genes (23): AR, CEBPA, CEBPB, DHX9, EIF4A3, ELAVL1, FAM120A, FBL, FOXP3, GAPDH, HOXD10, IGF2BP2, IRF1, KLF13, NR3C1, PEBP1, RBM47, SRSF1, STAT4, TFAP2A, TP53, UPF1, YBX1
